Paper: PMC6817668 (part 3 of 3)
Source: Rummagene, which extracts columns of genes from supplementary tables. Genes are given as human symbols even where the study used another organism, and not in the table's order.

Column: mmc2.xlsx-Table_S13-Unnamed_1
Caption: incorporated all stages of RC development to active filtering nephrons (Figures 2A and S1, **Table S1**)  Tables S1–S15
Genes (194): ADAM33 ADAMTSL1 ADAMTSL3 ADGRB3 ADGRL2 AHNAK ALDH1A2 ANGPT1 ANXA1 ANXA2 ATRNL1 B4GALT1 BMPR1B BNC2 C7 CACNA1D CADM1 CADM2 CCAR1 CCDC80 CCN2 CCNL1 CD96 CDC42BPA CDH23 CEBPD CLIP2 CNTN5 CNTNAP2 COL12A1 COL14A1 COL16A1 COL1A1 COL1A2 COL23A1 COL3A1 COL6A1 COL6A2 COL6A3 COLEC12 CPED1 CRACD CUX2 CYP1B1 DACH1 DACH2 DCLK1 DGKH DIP2B DKK2 DLC1 DLGAP1 DNAJB1 DOCK10 DOCK11 DPP6 DPYD EBF1 EBF2 EDNRA EGR1 EMCN EMP1 ENOX1 EPHB2 EYA2 FARP1 FLRT2 FOS FOSB FOXP2 FREM1 GAGE10 GALNT17 GAS1 GATA3 GDI2 GNA14 GNG2 GRID2 GUCY1A1 HMCN1 HOXD10 HOXD11 HOXD9 HSP90AA1 HSPA1B IFI6 IGF1 IGFBP4 IGFBP5 IGFBP7 IGFN1 IRF1 ITGA8 ITM2A JAK2 JUN JUNB JUND KALRN KIF26B KIRREL3 KLF4 KLHL13 LAMA4 LAMC3 LRRC7 LRRIQ1 LTBP1 LTBP2 LTBP3 LURAP1L MAPK10 MCL1 MEF2C MGAT4C MOXD1 MSI2 NFAT5 NFIA NKAIN2 NKD1 NPAS3 NR2F1 NR4A1 NTM NTN1 NUPR1 OGN PALLD PARD3 PARD3B PBX1 PBX3 PCDH9 PDE3A PDE4D PGRMC1 PHACTR3 PLCB1 PLEKHA4 POSTN PPP1R15A PRR16 PTK7 PTN PTPRG PTPRT RALYL REN RORA RSPO3 SEMA4A SEMA5A SEMA6D SERPINI1 SLC22A3 SLC2A13 SLC35F1 SMOC2 SNED1 SORCS1 SORCS2 SPARC SRSF7 ST6GALNAC3 STARD13 SULF1 SULF2 SULT1E1 SVIL SYNPO2 TBX2 TCERG1L THOP1 TIMP2 TIMP3 TLE2 TNC TRERF1 TRPS1 TSHZ2 TWIST1 TWIST2 UBR1 VCAN VIM WDR86 ZC3HAV1 ZEB2 ZFP36 ZFP36L1 ZFPM2

Column: mmc2.xlsx-Table_S13-Unnamed_6
Caption: incorporated all stages of RC development to active filtering nephrons (Figures 2A and S1, **Table S1**)  Tables S1–S15
Genes (80): ADAMTS3 ADGRL1 ADGRL3 AFF3 AKAP9 ANKRD11 APCDD1L ARGLU1 ARMC9 ATRX BDP1 CACNA1C CADPS2 CDH9 CHRM3 CLDN11 CNTN5 CNTNAP2 COL8A1 DAAM1 DGKB DHRS3 DPH6 DPP6 EMCN FMNL2 FST GABBR2 GNAS GOLGB1 HNRNPH1 HOXD10 ILF3 KCND2 LINGO1 LRP1B LRRC4C LUC7L3 MECOM MEIS2 MTCL1 MYH10 MYOCD NASP NOP56 NR2F1 NTRK3 NUCLEOLIN PAM PCF11 PER1 PNISR PNN PRDM5 PRKCA PTPRM RASGEF1B RBBP6 RBM39 ROR1 RORA SFPQ SLC24A2 SLC26A3 SLC8A1 SNRNP70 SORBS1 SREK1 SRRM1 SRRM2 SRRT STAT3 TCF4 TENM2 TMTC2 TPK1 TRPC4 UTY YTHDC1 ZEB1

Column: mmc2.xlsx-Table_S13-Unnamed_25
Caption: incorporated all stages of RC development to active filtering nephrons (Figures 2A and S1, **Table S1**)  Tables S1–S15
Genes (136): ABCC9 ADGRA2 ADGRB3 AEBP2 AKAP12 AKT3 ALDH1A2 ANGPT1 ANGPT2 APBA1 ATP2B1 ATP8B1 BGN BMPR1B C7 CALD1 CAMK4 CD96 CDH11 COL25A1 COL4A1 COL4A2 COL6A3 COLEC12 CPED1 CRACD CRYBG3 CSPG4 CUX2 DACH1 DACH2 DCLK2 DDAH1 DISC1 DLC1 DLGAP1 DOCK10 EDNRA EDNRB EGFR ENG FARP1 FBLN5 FBN2 FKBP5 FLRT2 FREM1 GATA3 GNA14 GNAI1 GRID2 GUCY1A1 GUCY1A2 GUCY1B1 IGFBP7 ITGA1 ITGA8 ITPR1 JAG1 KALRN KIAA1217 KIF26B KLHL13 LAMC3 LHFPL6 LRRIQ1 LSAMP LURAP1L LYPD6 MAGI2 MAST4 MCAM MCC MEF2C NAV3 NID1 NPAS1 P3H2 PAG1 PALLD PALM2AKAP2 PARM1 PBX3 PCDH18 PCDH9 PDE3A PDE4D PDE5A PDZRN3 PHACTR3 PID1 PIEZO2 PLAT PLPP1 PRICKLE1 PRKG1 PRR16 PRSS23 PTN PTPRG QTMAN RAPGEF5 RCAN2 RCSD1 SEMA3A SEMA5A SEMA5B SH2D3C SLC2A13 SLC35F1 SLIT3 SNCAIP SPON1 ST6GALNAC3 STARD13 SULT1E1 SYK SYNPO2 SYT1 TANC1 TANC2 TBX2 THSD4 TLN2 TMEFF2 TMEM131L TNC TOP6BL TRERF1 TRPS1 TSC22D3 TSHZ2 UST VCAN ZEB2 ZFHX3

Column: mmc2.xlsx-Table_S13-Unnamed_44
Caption: incorporated all stages of RC development to active filtering nephrons (Figures 2A and S1, **Table S1**)  Tables S1–S15
Genes (389): ABCA3 ABHD5 ABI3BP ADAM33 ADAMTS19 ADAMTS2 ADAMTS4 ADAMTS6 ADAMTSL1 ADAMTSL3 ADAMTSL4 ADCY2 ADGRL2 ADM AFDN AHNAK AHR AKAP12 ALCAM ANKRD33B ANKS1B ANPEP ANTXR1 ANXA1 ANXA2 APBB2 APOL2 APP ARF4 ARHGAP20 ARHGAP28 ARLN ASPN ATF3 ATL3 B2M B4GALT1 BNC2 BOC BTG2 C1QTNF2 C1R CADM2 CAST CBLN4 CCDC80 CCL2 CD47 CD59 CD81 CDC25B CDH11 CDH23 CDH3 CDKN1A CDON CEBPD CELF2 CFH CHRDL1 CITED2 CKAP4 CLDN1 CLMN CNTN3 COL11A1 COL12A1 COL14A1 COL16A1 COL1A1 COL1A2 COL3A1 COL5A1 COL5A2 COL5A3 COL6A1 COL8A2 CPE CRABP2 CRY1 CTSH CYP1B1 CYP4F12 DCLK1 DCN DKK2 DKK3 DMKN DNAJB1 DOCK11 DOK5 DPYD DPYSL2 DPYSL3 DSEL DUSP1 DUSP5 EBF2 EBF3 EFNA5 EGR1 ELN ELOVL5 EMP1 EMP2 ENOX1 ENPEP EPHB2 ERBB4 EXT1 EYA2 FBLN1 FBLN2 FBN1 FBN2 FHL1 FIBIN FKBP9 FMN2 FNDC3B FOS FOSB FOXC1 FOXP2 FRMD4A FSTL1 FUT8 FZD1 GADD45B GALNT13 GALNT17 GAS1 GAS6 GJA1 GLG1 GLT8D2 GNG5 GPRC5A GRK5 H3-3B HES1 HLA-A HNRNPH2 HRH1 HS6ST3 HSP90AA1 HSPA12A HSPA1A HSPA1B HSPG2 HTRA1 ICAM1 IER2 IER5 IFI27 IFI44 IFI44L IFI6 IFIT1 IFITM3 IGF1 IGFBP2 IGFBP4 IGFBP5 IGFBP6 IGFN1 IL1RAP IQGAP1 IRF1 ISLR ITGA11 ITM2A ITM2B ITPKC ITPRIP JCAD JUN JUNB JUND KANK4 KCNK1 KIAA1210 KIAA1217 KIRREL3 KLF10 KLF2 KLF3 KLF4 KLF5 KLF6 LAMA4 LGALS3 LGALS3BP LHFPL6 LOX LRP1 LRRC7 LTBP1 LTBP2 LUM MAGI2 MAMDC2 MAP1B MAP3K8 MARCKS MARK1 MCC MCL1 MFAP4 MFAP5 MFGE8 MGAT4C MGP MID1 MINDY2 MMP16 MTSS1 MTUS2 MVP MXRA5 MYC MYL12B NALF1 NAV2 NAV3 NBL1 NEBL NEGR1 NFASC NFIA NFIX NFKB1 NFKBIA NFKBIZ NID2 NMNAT2 NOCT NR4A1 NRK NRP2 NTN1 NTNG1 NUAK1 NUMBL NUPR1 OGN PABPC1 PAK3 PAMR1 PARD3B PCDH11Y PCDH7 PCDH9 PDE5A PDGFD PDGFRL PDPN PDZRN4 PGRMC1 PIEZO2 PLAT PLPP1 PLPP3 PLSCR4 PLXDC2 PMP22 POSTN PPP1R15A PRELP PRICKLE1 PRKCI PRKG1 PRNP PROCR PROS1 PROSER2 PRRX1 PRSS35 PSAP PTGER3 PTGES3 PTPRT RALYL RARRES2 RASGRF2 RASSF2 RBMS3 RCAN3 RHOB RIGI RND3 RNF167 ROBO2 RPL37A RPL38 RPS4X RSPO3 RTN4 RUNX1T1 RXFP2 S100A10 S100A6 SAT1 SCARA5 SELENOP SEMA3B SEMA3C SEMA3D SEMA4A SEMA6D SERPINF1 SERPINH1 SERPINI1 SFRP1 SFRP2 SFRP4 SGCD SGCG SGK1 SGMS1 SH3BP5 SIPA1L1 SLC15A4 SLC17A5 SLC22A3 SLC2A1 SLC2A3 SLFN11 SLIT2 SLIT3 SMOC2 SOCS3 SP100 SPARC SPARCL1 SPATS2L SPTBN1 SREBF1 STAT1 SULF1 SULF2 SULT1E1 SUSD5 SUSD6 SVIL SYPL2 SYT1 TACC1 TANC2 TBX18 TENT5A TGFBI THBS2 THSD4 TIMP2 TIMP3 TJP1 TMEM158 TNFAIP3 TNXB TOB1 TRIL TSHZ3 TSPAN18 TTLL7 TUBB TWIST1 TWIST2 TWSG1 TXNIP UBC UBR1 UGDH UNC13C UQCRC1 USP53 VASN VIM VSIR VSTM2L YWHAQ YWHAZ ZC3HAV1 ZFAND2A ZFHX4 ZFP36 ZFP36L1 ZFP36L2 ZFPM2

Column: mmc2.xlsx-Table_S14-Unnamed_1
Caption: incorporated all stages of RC development to active filtering nephrons (Figures 2A and S1, **Table S1**)  Tables S1–S15
Genes (209): ABCA1 ADAM12 ADAM33 ADAMTSL3 ADGRB3 ADGRL2 AFF3 AKAP12 ALDH1A2 APCDD1L ARIH1 ARMC9 ATRNL1 B2M BNC2 BTAF1 C7 CADM1 CADPS2 CALD1 CAVIN1 CCDC80 CCND2 CCNL1 CD96 CDH11 CDH8 CENPP CLDN11 CNTN5 CNTNAP2 COL12A1 COL1A1 COL1A2 COL3A1 COL4A1 COL6A3 COL8A1 CPED1 CUX2 CYP1B1 DAAM1 DACH1 DACH2 DENND4A DHRS3 DLC1 DLGAP1 DNAH11 DNAJB1 DNMT1 DOCK10 DOCK11 DPH6 EBF2 EDNRA EGR1 EMCN FARP1 FBN2 FLRT2 FMNL2 FOS FOSB FOXD1 FREM1 FST GATA3 GNA14 GNL1 GPC6 GPHN GRID2 GUCY1A1 GUCY1A2 H3-3B HIC1 HLA-B HLA-E HOXD11 HSP90AA1 HSP90AB1 HSPA1A HSPA1B IER2 IGFBP7 INTS6 IRF1 ITGA5 ITGA8 JUN JUNB JUND KANK4 KCND2 KCNIP1 KCNIP4 KDM3A KIF26B KLHL13 LAMC3 LDLR LHFPL6 LPCAT3 LPP LRRC4C MAGI2 MCC MCL1 MECOM MEF2C MEIS2 MGAT4C MID1 MPPED2 NAV3 NDNF NFKBIA NKAIN2 NPAS1 NPHS1 NR2F1 NR3C2 NR4A1 NRP1 NTN1 NTRK3 PALLD PBX3 PCDH9 PDE4D PDE5A PHACTR3 PHIP PIEZO2 PLCB1 PLEKHA5 PLPP1 POSTN PPARG PRICKLE1 PRKG1 PRNP PRSS23 PTN PTPRD PTPRG PTPRM RALYL RASGEF1B REN RGS6 RGS7 ROBO2 ROR1 RPLP1 RPS4X RPS6KA6 RSPO3 SCGB2B2 SEMA3A SEMA5A SEMA5B SEMA6D SFMBT2 SFPQ SFRP2 SHISA3 SLC26A3 SLC35F1 SLC8A1 SLC8A2 SLIT3 SNED1 SPARC SPON1 SRP68 ST6GALNAC3 STARD13 STAT3 SULF1 SULF2 SULT1E1 SYT1 TACC1 TANC1 TANC2 TENM2 THSD4 TMEM135 TMTC1 TMTC2 TNC TNS3 TPK1 TRERF1 TRPS1 TSHZ2 TSHZ3 UACA UBE2D3 UNC5C VCAN YY1 ZCCHC4 ZEB2 ZFP36 ZNF395 ZSWIM6

Column: mmc2.xlsx-Table_S14-Unnamed_6
Caption: incorporated all stages of RC development to active filtering nephrons (Figures 2A and S1, **Table S1**)  Tables S1–S15
Genes (53): ADGRL2 ARIH1 BNC2 CADM1 CADPS2 CNTN5 COL12A1 CSRNP1 CYP1B1 DNAJA1 DNAJB1 DUSP1 EBF2 EGR1 FOS H3-3B HLA-B HSP90AA1 HSP90AB1 HSPA1A HSPA1B HSPH1 IER2 IFITM3 INTS6 IRF1 JUN JUNB KCNIP4 LPCAT3 MCL1 MTUS2 NFAT5 NFKB1 NFKBIA NR4A1 NTN1 PABPC1 PARP14 PPP1R15A PTGES3 RGS7 RPLP1 RPS2 RPS27A RPS4X SEMA6D SHISA3 TENM2 UBE2D3 YWHAG YY1 ZFP36

Column: mmc2.xlsx-Table_S15-Unnamed_1
Caption: incorporated all stages of RC development to active filtering nephrons (Figures 2A and S1, **Table S1**)  Tables S1–S15
Genes (127): ADAMTS6 ADAMTSL1 ADM AHNAK AHR ALCAM ANPEP ANXA2 APBB2 APP ATF3 BTG2 C1R CAST CCDC80 CCL2 CD59 CDKN1A CEBPD CELF2 CFH CHRDL1 CITED2 COL12A1 COL1A1 COL1A2 COL3A1 COL5A1 COL5A2 COL6A1 CPE CRABP2 CTSH DKK3 DPYD EMP1 EMP2 ENOX1 EXT1 FBLN1 FBN1 FHL1 FOS FOSB FSTL1 FZD1 GNG5 GPRC5A HES1 HTRA1 IFI44L IGFBP5 IGFBP6 ITM2A ITM2B ITPRIP JUN JUNB JUND KCNK1 KLF10 KLF3 KLF5 KLF6 LGALS3 LRP1 LTBP1 LTBP2 MAGI2 MAMDC2 MCL1 MFAP4 MFGE8 MGP MVP MYC NBL1 NFIA NFIX NFKB1 NR4A1 NUAK1 NUPR1 PABPC1 PAMR1 PARD3B PDE5A PDPN PLAT PLSCR4 PRELP PRNP PTGER3 RARRES2 RBMS3 RNF167 RSPO3 RTN4 S100A10 SAT1 SEMA4A SFRP1 SFRP2 SFRP4 SGMS1 SIPA1L1 SLC17A5 SPATS2L SPTBN1 SREBF1 SULF1 SULF2 SUSD6 SVIL TGFBI TIMP2 TJP1 TNXB TOB1 TRIL TUBB TWSG1 TXNIP UBC VIM YWHAZ ZFP36L1
